Paper: PMC6647247
Source: Rummagene, which extracts columns of genes from supplementary tables. Genes are given as human symbols even where the study used another organism, and not in the table's order.

Column: 394_2018_Article_1736.nxml--Unnamed_0
Caption: of this analysis showed that differentially expressed genes after cocoa intake were related to 42**3**  cDNA synthesis and real-time PCRArrayCXCR2ADRB2FPR1CD36CXCL8
Genes (5): ADRB2 CD36 CXCL8 CXCR2 FPR1
